Paper: PMC7874010
Source: Rummagene, which extracts columns of genes from supplementary tables. Genes are given as human symbols even where the study used another organism, and not in the table's order.

Column: fcell-08-620746.nxml--Gene_symbol
Caption: were determined as the candidate predictors in formulating the prognostic model, as depicted in **Table 3**  Summary of the univariate and multivariate Cox regressionCPSF3UNGCDCA8RCC2PLK1DDX23TACO1COPB2STX1APOU2F1SF3B3STT3AKAT2APSMD4MTA3KIF20BKIFC1C1orf112RACGAP1BRCC3DONSONGTF2IRD1ALG3CHAF1BLIN9BCL9PUS1HDAC10CHD7FOXRED1BRCA1BOLA3
Genes (32): ALG3 BCL9 BOLA3 BRCA1 BRCC3 CDCA8 CHAF1B CHD7 COPB2 CPSF3 DDX23 DONSON FIRRM FOXRED1 GTF2IRD1 HDAC10 KAT2A KIF20B KIFC1 LIN9 MTA3 PLK1 POU2F1 PSMD4 PUS1 RACGAP1 RCC2 SF3B3 STT3A STX1A TACO1 UNG
